Paper: PMC4043392
Gene lists read by software from the paper's tables and supplementary files (Rummagene). Names were converted to human gene symbols, whatever the organism studied; row order is not kept.

Column: v1.xml-Table_1-Gene
Genes (11): BMP15, CDKN1B, CYP19A1, ESR1, FIGLA, FOXL2, FOXO3, FSHR, GDF9, INHA, NOBOX

Column: v1.xml-Table_2-Gene
Genes (38): AMH, AMHR2, ANKK1, APOE, BMP15, CERT1, CRHR1, CYP19A1, CYP1B1, EIF2B4, ESR1, EXO1, FANCI, FSHB, HELQ, HK3, IGF1, IGF2R, KCNQ1, LDLR, LHCGR, MCM6, MCM8, NBN, NLRP11, PCSK1, PGR, POLG, PPARG, PRIM1, SLC25A13, SMAD7, SRD5A1, SYCP2L, TGFBR1, TLK1, TNF, UIMC1
